Paper: PMC11101681 (part 19 of 25)
Source: Rummagene, which extracts columns of genes from supplementary tables. Genes are given as human symbols even where the study used another organism, and not in the table's order.

Column: mmc11.xlsx-SAINT_NT_ASF1B_vs_HEK293-Prey; mmc11.xlsx-SAINT_NT_Analysis_ASF1B_vs_NLS-Prey; mmc11.xlsx-SAINT_ASF1B_NT_Results_interact-Prey
Genes (2117): DYNC1H1 CDK4 BLVRA TWF1 RPL24 RFC2 JPT1 MT-CO2 RABL6 COA3 DIDO1 RPL15 THUMPD1 SENP3 GPHRB RNPEP MLEC TM9SF2 WDR33 MRPS11 H1-10 EIF3D ACTR2 SLC25A13 PLRG1 NOL10 ANO5 HBS1L HSPA9 WARS2 RPRD2 SUGP2 THG1L SRPRA SKP2 EEF1A2 NLE1 HM13 ARIH2 TIMM23 SALL2 STAT1 PAICS FAM162A KIF5B EMC3 VAMP7 ACLY SATB1 GALNT2 XRCC6 CHD7 MTA2 SAMM50 AP3S1 POLR2A CYC1 PSMD13 ARGLU1 NAT10 PTGES2 UBA1 CNN3 RPS14 HNRNPM RPL19 EIF3F GNL2 TTI1 PAF1 AGPAT1 G3BP1 SUPV3L1 GTF3C2 ANP32A TM9SF4 GCLM ACOT7 DCTN1 MED1 ATAD3B PRMT5 PPP1R10 PRPF38B PSMB4 ACADVL ALDH5A1 CSTF2T LYZ PREP LCLAT1 INPPL1 STIP1 NUP160 NUP210 GCFC2 BTF3 MMUT CCT7 DPM1 CAP1 SDHB RAB6A CMYA5 NARS1 CDC23 HNRNPK PSME2 RPP30 VPS35 MYLK ATP5MK ACAA2 HADHA ARID4A RPA2 PDXDC1 SWAP70 RAB2A SERBP1 UBN1 COPB1 U2SURP SLC25A4 PRDX6 SUPT16H BCOR FKBP11 ARIH1 HDAC2 PSMA7 WRNIP1 STAT5B STT3B PCMT1 DHRS7 NDC1 NELFCD GNAS HIBCH SAFB PAFAH1B3 MOV10 SLC4A7 VIRMA RSL1D1 HARS2 WDR82 BRIP1 TRMT1 COPS7B CHAMP1 LAMP1 GFPT1 TNFRSF10B RPL27 RHOA RPSA GNPNAT1 PRKDC CSDE1 NME3 COPS6 SPAG7 BRIX1 MAGED2 CAMK2D RNF168 DHX40 ATP6V1A LYPLA2 TAF9B FRY TBC1D4 GOT1 EED DIAPH1 PAPOLA RAB3GAP2 SURF4 PSMC2 BRI3BP ETFA YTHDC2 GNAI3 SPR CIT MCCC1 TPP2 POLR2B GLS SARM1 PRP4K PAIP1 DNAJC19 PAK4 MSN SRP14 CTPS2 RANBP1 BCLAF1 PA2G4 RB1 KHSRP DHX30 VDAC2 LARP1 PRPF3 PTCD3 UTP14A RDX SLC25A1 AUP1 RPS13 ARFGAP2 RAC1 LIMD1 OCIAD2 UBE2S GSTT2B TUBG1 ASS1 MYO1D ARID1A TEX10 SCO1 USP10 DICER1 NDUFA9 EEF1B2 GSTM3 PHIP TMEM214 SRM VDAC1 TUBB RPL6 USP47 USP36 CSNK1A1 IPO8 TOMM20 MORC2 NUP88 OSBP CYB5R3 CKAP2 RPS25 GLO1 SKIC3 YTHDF3 RFC4 PRRC2B RIOK1 ZNF384 TXNRD1 ERO1A KCTD12 SPTBN1 RAB10 TIMM50 BRCA1 FAM120A PARK7 GNA11 ADSS2 USP5 BTAF1 POLR3B HACD3 UTRN KAT6A MRPL48 CHAF1B PPIA POLDIP2 PC RAB5B COG2 PDE3A PSMG2 CDIPT IMMT NDUFA10 PSMD7 POLR3C FKBP4 RANBP9 CDC73 TMPO TTF1 RFC3 UBAP2 RPLP1 GBE1 TASOR2 TUBGCP3 NSA2 CLK3 UAP1 TMEM126A PPCS BCCIP ANKHD1 RPL23 HACL2 EIF4G2 RTF1 RAI1 CUL4A YBX1 TMEM43 MRPL19 ERGIC1 LLGL1 LMNB1 VPS45 GTF3C3 ACSS1 ECPAS DNAJC17 NCAPG GALE PSMD3 RFC1 SAR1B PRIM2 VAMP8 ANP32B SMAP1 DNAJC7 NIPSNAP1 CIP2A DEK HEATR5B HUWE1 S100A10 EIF3G PABPC1 PDCD6 CCT4 ATP1B3 RPLP0 LMAN2 OXA1L SNRPA BUB3 GANAB NUP107 WDR75 LARP7 TARS2 RARS1 LBR RELA NLRP1 SORD MTDH DDX10 FAM50A UBE3A PPP1CA RBM28 RBM4 DYNC2H1 DKC1 PGAM5 SNX27 TAF2 CUTC EXOC6 SYNCRIP HSPH1 TMCO1 INTS9 ACTR1A SLC7A1 SCCPDH IGF2BP3 RCC1 YES1 CSE1L SCYL2 BROX RPS21 MRTO4 ATRX KTN1 DNPEP CDK12 RAD21 GET3 RPS7 RAB3GAP1 ELOB PRIM1 UBN2 EDC4 L3MBTL3 MDC1 LTA4H CHTF18 TMED9 XRN1 HIRIP3 ALDH1A2 MRPL16 PHGDH MRPL37 FDPS YARS1 CLUH SRPK1 GRK6 VCP ADD3 GRIN3A MRPL39 PTGES3L-AARSD1 SSR1 RRP8 IRS4 ERLIN2 RDH11 SERPINB1 EIF3B RACGAP1 PRAF2 AHSA1 PHACTR4 TOP2B DDX52 HDAC1 CHORDC1 DDX17 LRPPRC SAFB2 SAR1A ABCF1 PUF60 RALY ATR RUVBL2 PITPNB DDX23 DVL1 CRYZ UBR4 TLN1 UIMC1 ACBD3 USP14 SYTL2 SNF8 SPTBN5 SLU7 BLMH LUC7L3 DDX6 CSNK2A2 KDM3B PRPF8 H1-4 BZW2 IGF2BP2 NME1-NME2 CCDC22 UTP6 ZCCHC3 UBE2K ECD PSMB3 DNM2 RPS11 PLOD3 PDLIM5 TNXB PSMD11 SMC2 VCL CKAP4 LRRC59 CACYBP NELFB YEATS2 CDK5RAP1 SKIC2 ADSL KIF3A MIF ENO1 KPNA3 RBM17 TRAP1 CFAP20 RPL3 RRAGC MMS22L ARPC1B SF3A2 OTUB1 COX4I1 UTP18 CHTOP MGST1 ALDH7A1 AHNAK SHMT1 PSME1 ACTN4 SLC25A5 CDKAL1 MCM3 MYO6 ACAT2 HNRNPC RPS8 XRCC4 APOBEC3C PSMA2 DCDC1 ATP5PB YIF1B PRPSAP1 MRPS24 KAT7 ABCB7 PREB DPYSL3 PRPS1 UROD CYFIP2 NDUFA13 HSP90B1 NIPBL RPL18 YME1L1 SPCS3 GDI2 MTX1 DDX51 MTHFD1 EIF4A3 ACSL1 GNPDA1 PHKA1 TMEM109 CAPN1 TOP1 EEF1D LPCAT3 EIF2A SLC35B2 CNP ERCC5 PGM3 SMARCD1 RNMT TCP1 UBAP2L POLA1 NR2C1 RPS9 VPS50 AGPAT5 AGL STOML2 ZC3H11A PSME4 LANCL2 RMDN3 NANS GSTO1 TAMM41 PSMD6 RUVBL1 ILK NUP93 EEF2 FBXO22 ZBTB33 JUP EIF3K DNAJB1 SNRPB ISOC1 CPNE3 PRCC WDR43 OCRL PSMA1 PLD3 NIBAN2 IPO9 RTCB LEMD2 WDR70 MLLT6 CYB5B DDX1 PPP6C TPX2 CHD2 TMX3 GCLC SUGP1 ESS2 RSF1 GOLT1B AHCYL1 GTF2F1 KRR1 RPL9 DHX32 HMGB2 ME1 PICALM CAT EIF2S3 PPM1G TERF2 TMLHE PRDX4 ADAMTSL2 NSD2 PUS1 PDCD5 SMC1A JAGN1 MAP1B KIF23 RRM2 CHMP5 DHX33 ABCD3 ATAD5 RNGTT CEBPZ SRSF10 DNM1L ANO6 CISD2 CARS2 PRKAA1 NOC2L SPDL1 GAA USP39 ANXA6 ALG5 VTA1 DHRS7B EIF5B GTF3C1 BARD1 LAMA1 PALLD FDFT1 SNX2 CASK BID ALDH9A1 NSF RPL4 MFF RBBP6 RAB24 CCDC127 CWC27 SRP72 ELP3 KPNA2 ACOT9 FBLL1 RPS23 SGPL1 PIN4 SACM1L RBM12 ALDH18A1 BAZ1B NCBP1 MYH9 RPN1 GIT1 NUP50 HEATR1 HNRNPF TRIM28 EPRS1 PRPF40A PKM STAG2 EMG1 PRPF19 CPSF4 PCNP LPCAT1 GATAD2B RHOT2 SUCLA2 MCTS1 WDR11 PRPSAP2 SRRM1 VCPIP1 AKR1A1 ADNP SAMHD1 NDUFS7 EIF4A1 BCS1L PFN1 NOP56 AHCY TRIP11 PSMA4 RPL13 FKBP5 TBCB GNE ARL1 RPL21 KIAA1671 DAP3 CBLL1 RPL38 CDC42 PSPC1 GABPA MATR3 CWF19L2 SMCHD1 EIF2AK2 RPL17 VPS36 BTF3L4 SPATA31A1 NCLN HDHD5 CWF19L1 RAB1B RANGAP1 CSTF2 GEMIN2 ADD2 TALDO1 PSMB6 SPTBN2 P4HB SRSF11 HSD17B10 ESD NOC4L AIMP2 CLTC SF3B1 EMSY TNPO1 VPS25 CSTF3 KRT18 RPL23A PPP2R5C RMDN1 ANAPC7 MCM3AP PSME3 DDB1 SPTLC1 ACAT1 TRAPPC5 CYCS UQCC1 FECH HCFC1 CDK11B AP3B1 ABCF2 TAF15 COL6A3 PARVA MRPS2 SMAD2 FEN1 ZNF644 SRSF3 RHEB POP1 KYAT3 RAB18 HNRNPUL1 METTL1 STAU1 HK2 DPYSL5 COIL SPART TST SEC61B SQOR UBTF CARM1 NOP58 FXR2 EIF2S2 CTNND1 ZNF687 EIF4E2 TAGLN2 API5 THOC5 MORC3 PHF3 HNRNPA3 FUBP3 MAP4K4 HAT1 MAP7D3 EIF2B1 ETFB HSPA1A XPOT DNAJC11 SRCAP RPAP3 MPDU1 DCD RPL28 UGP2 SRRM2 HMGCS1 PRCP SF3A3 WARS1 NUP188 DDX21 NFRKB AGPS COPS8 NKRF MTX2 NNT BZW1 DHCR24 YTHDC1 ADH5 ELMOD2 SFXN3 RBSN NSUN5 PRC1 DSP EDF1 TUBA1C MSH6 RPS19 ATP5MG CTH WASHC5 ACACA EXOC5 NIFK PRKAG1 TPI1 MCM7 GLRX3 SCAMP3 TBC1D24 CNOT9 PPWD1 OAS3 NCAPD2 URB2 HELZ RPS16 RPL26 CAPNS1 KDM6A EPB41L2 AKR1B1 EIF3L CDAN1 CALM2 DCPH1 HEATR3 NCOR2 SRPRB NUP205 INTS11 EIF2B5 ATP6V0D1 EIF4H AKAP1 ME2 IFIT5 ATXN10 EIF3H AAR2 PRPS2 RAB21 LAMTOR1 NT5C3A PUS3 ARF5 RABGGTB IDH1 NONO EIF3A AURKB NUP85 OSGEP FMR1 RPS29 SULT1A1 COPS4 CNN2 VAMP3 IPO4 KMT2C ORC3 RPL32 DIMT1 CFDP1 GSTK1 KDM1A CPSF6 EIF4G1 MCM2 PLIN3 IDI1 CNOT3 NAP1L1 ACIN1 EPCAM AHCTF1 EBNA1BP2 DDX54 REEP4 PPP4R3A HTATSF1 FOXK2 PRPF31 LIG3 LIN54 SUPT20H RAD50 TMT1A ATG2B DYNLL1 RO60 NUDT21 CDKN2AIP GDI1 MAVS RNF169 SYNGAP1 SKA3 ARPC3 ASCC3 PNO1 RPS10 PDIA3 ZC3H14 DVL3 TCOF1 PDHA1 RPL30 RECQL4 SEC61A1 PRXL2A PHB1 DHX36 SETX POLR3A XPO5 ACOT8 HSPA4 PDCD11 ATXN2L EIF4A2 STRBP TRIM27 UQCRC2 NSMCE1 ARPC2 HNRNPU ARNT ADPGK POFUT1 MTREX QTRT2 CUL4B CGN ELAVL1 RPL8 AP2S1 NPM3 FANCD2 NMD3 MACF1 ATP5PO SLC3A2 TRMT1L STT3A AP3M1 PGRMC2 RNASEH2B PDCD10 GNL1 PWP2 TXNL1 RAD18 VPS26A DCXR HNRNPA1 ZW10 MEPCE LIPA ZNF318 SMPD4 DLD MAD2L1 RPS18 IGBP1 LSM4 SYMPK DDT CHMP4B NT5C2 CHD6 EIF3M NUP155 RPS20 APMAP SPEN BCAT2 CISD1 TBK1 TSNAX ERMP1 LDHA TK1 SBNO1 ARAP1 ZC3HAV1 COMT RANBP2 PKN2 PRDX1 GOSR1 NMT1 WDR18 APEH OBI1 ANXA7 FN3KRP ATP6V1C1 ACO2 YKT6 DDX39B PELP1 TIPRL CIAPIN1 VKORC1L1 RPS28 COQ8A AP1B1 PPP2CA RAN POLD3 SON SVIL NCKAP1 ITPR3 RAB13 DPP3 WBP11 HDLBP PHB2 ERLIN1 LMAN1 UQCRQ PAK2 RPL11 PDE12 RRP1 TBL2 PRKAR2A MAPK9 ARHGAP1 CA2 CENPV CCT2 GEMIN5 PUS7 ZNF106 FASN PCIF1 RPL27A TJP1 TARDBP PCYOX1 NAA35 PDCD4 PITRM1 PSMC1 APEX1 KPNB1 CKMT1A CHD8 STXBP3 TCERG1 CAMSAP1 EIF2S1 SLK SFXN4 LRWD1 DARS1 PRRC2C PDK1 SEC11A NT5DC1 ARRB2 PNP S100A8 PLEKHA6 AK2 IGF2BP1 RPL7 ECI1 AGFG1 TFRC VDAC3 DDX50 SUPT5H PDAP1 PTPA RPS12 RBM22 TIMM44 HK1 PRPF6 EMC1 COPS7A IBTK ALG10 EXOSC9 FKBP8 GNL3 SNRPB2 EXOC7 RPS6KA1 COPB2 ORC4 ARL6IP4 CUL3 UBE2M COPG2 CYRIB SNX9 TMEM33 RPS4X PSAT1 GPN1 CHD4 ASF1B KIFBP ATIC DDX42 MKI67 BCAP31 MYH7B BAZ1A FLNC NRDC PPIF TARS1 AACS TOP3A PEF1 GYS1 COPS2 TP53BP1 PABPC4 PHAX ALDOC XPO1 PRDX3 RPL29 ZPR1 PCCA NUP98 GK SEC22B YWHAZ ADK PSMD8 RPS2 ZMYM4 TRABD GPKOW NTMT1 MYH14 FOXK1 BDH2 BRCA2 BRD9 COPS3 DDX41 COXFA4 HECTD1 NACA GTF3C5 SEC24B HNRNPA2B1 PTBP2 HARS1 GAPDH CBX3 NCKAP5 AP3D1 EEF1E1 YARS2 NAA25 TAF9 PSMD4 SND1 PSMB1 GPD2 PCBP1 TMX2 FTO MTHFD1L MRPS9 SLC25A12 SRP68 LSM2 PES1 GBF1 NOP14 ARID1B SMC6 SMC4 CSK CHID1 DDHD1 NPEPPS SET BRD4 GGCT RAB5A NOL6 ERO1B MACROH2A2 CCNK RAB8A RCL1 RPL12 TMEM209 SUGT1 LCP1 ANXA4 EMC4 RPS27 SRRT RAB7A SDHA YWHAQ SUB1 HADHB RPL5 IWS1 WIZ HSP90AB1 CCAR1 ITCH PRRC2A RSRC1 SNRPA1 SDE2 EMD ARMC1 PTBP3 ACTR1B ARHGDIA SAP30BP GTSE1 UTP4 MPC2 DVL2 THEM6 TOR1AIP1 NT5DC2 PSIP1 EWSR1 NBN ALDOA AASDHPPT CHAF1A PPP2R5D TSFM VRK1 HSPA5 KMT2A MYBL2 H1-2 PPP5C ATP1B1 LMF2 DDX55 DDX3X ILF3 DPY19L1 RCC2 NAXE WDR1 KHDRBS1 TTLL12 DDX24 TMX1 MYO1B CRNKL1 PSMD12 CAPZA2 ARMC8 PSMD14 TOR1A ARL6IP5 GART AARS1 MIA2 SUN2 NPM1 ILF2 AP2A2 PCNA MED27 MRPL21 GLUD1 PTDSS1 FARSB GOLGA7 MTMR6 ASNS ACTR10 LRRC40 TMED7 ECH1 RECQL POLR1B DHX9 FARSA H2AZ2 SNRPD2 HSD17B4 MGA KIF20B CPSF7 CBX1 PFKP CANX IK THOC1 LRBA PPP2R1A UBA2 MAPRE1 BBX EIF5A ARPC1A MPP1 HSP90AA1 MCM4 PLS3 PEBP1 CLN6 FIP1L1 PDIA4 GPATCH4 COPS5 PIGS HJURP NDUFV1 ATAD3A TBCE AP2A1 LARS1 SART3 IARS2 CCDC134 DARS2 AP1G1 AIFM1 SMU1 AAAS ABCE1 EEF1A1 CTPS1 HLCS PDCD6IP TMED10 WDR46 PSMA3 BYSL TPR COX6B1 ZMYM2 RALA GTPBP4 WEE1 YTHDF1 RPL14 CCAR2 RPS5 CTTN TBC1D9B UFL1 PRMT1 ARL2 RNPS1 GRHPR CMTR1 MRPS30 DNAJC10 CMAS ATAD1 ANXA2 GTPBP1 SNX4 HSD17B11 SF1 CDK9 NOMO2 TTF2 IPO7 CDK1 UBA3 GSR MYO1C PHF2 GMPPB GCDH STAU2 RNF113A DHCR7 TMEM14C OGFOD1 NGDN CLINT1 RICTOR TOMM22 IPO5 EEF1G CBR1 RPS3 HELLS CBX5 METTL3 PRR14L HSD17B12 SLC4A1AP LCOR PSMC5 ARL8B MCM5 VAPA GMDS DNMT1 OGDH STK38 POLDIP3 SAP130 MAP2K1 UGDH TNPO3 FLNA UTP15 JMJD1C PPP1CB FLOT1 RIF1 SNRNP200 STX7 OAT VPS16 GYG1 PPAT RRP12 KPRP PHF14 TKT ACAD9 STUB1 CYB5R1 VPS29 ADD1 SF3B2 PRPF4 PREX1 GFUS GCN1 GMPS RPS15A TRIP13 NAMPT MGST3 AP2M1 GRAMD1A HSPA4L WDFY1 TFIP11 ARF6 PTRH2 IST1 NUP153 XPO7 ALMS1 NASP DHX15 SLC25A11 IDH2 ARFGAP1 RPL7A ARHGEF16 FAM3C LEMD3 PDS5A RRM1 SNX1 DYNC1LI1 CPT2 APOO NUCKS1 CEP170 TRAPPC3 MTCH1 GET4 TECR KNL1 LRIF1 MDH2 CAPZA1 CNDP2 DPYSL2 ACSL3 GAPVD1 SNRPD3 CLIC4 ASPH TUFM CDC27 SNRPC UTP20 RBM14 NUP214 PRDX2 ATP5F1C MAZ NAA50 EIF3J SSRP1 UBA6 CAB39 SEH1L CPSF3 ABCB10 NDUFS2 PDS5B SEC23A RIC8A OSBPL8 PPP1CC NUDT19 SEC31A DDX20 VPS52 MASTL ARAF EXOC3 SPCS2 SIN3A NUDC TOMM40 NOL9 CCDC8 STRAP REEP5 XRN2 PPA1 SMARCAD1 TBC1D10B GSPT1 SMS BMS1 DDX18 EZR GNA13 FLNB SNW1 ETF1 MSH2 SLFN11 CCNB1 KARS1 ISYNA1 PMS1 IARS1 MAGT1 DAD1 LIMA1 CASP8 NCAPD3 PAFAH1B1 ZMPSTE24 KPNA1 USP48 RBBP4 YWHAB MSH3 STMN1 SARS2 YWHAG NAE1 HNRNPH3 HPRT1 CMBL CCT6A SFN EMC2 PRKCA CTNNBL1 UGGT1 ARF4 NDUFB6 CNOT1 RPL18A SCFD1 CCDC47 PDLIM1 SLTM DSG1 SLC38A2 HSDL2 DDOST MOGS S100A9 EIF5 CUL1 PUM3 UBE2N LAS1L NEK9 COPG1 GHITM RER1 FASTKD4 ZNF605 DNAAF5 CPNE1 PGD MDN1 PFKM RTN3 SNRPD1 DLAT GTF2A1 CDCA2 ABCC5 DERA VARS1 KPNA6 LIG1 MAPK1 TBC1D15 TSR1 RPL35A NDRG3 MOB1A ERCC2 HTT ESYT2 PSME3IP1 MTFP1 NSFL1C HINT1 VPS51 GTF3C4 PFKL DDX5 UBE2O MICU2 OTULIN ATP1A1 HNRNPD CKAP5 OLA1 TRIM25 CUL5 LANCL1 DCUN1D1 ANXA1 U2AF2 RBM25 RACK1 GTF2F2 CD2BP2 AP1M1 SERPINH1 TRPS1 FLII RBM10 EP400 HACL1 THADA PLCG1 GATAD2A RPS3A KATNAL2 FAM91A1 SCP2 TGM1 SSR4 FHL1 ARFGAP3 DCUN1D4 DDRGK1 SLC25A19 PFKFB2 RPL37A APOBEC4 TCF20 MCU HSPA8 SSB PLAA PPAN USP9X PARN SLC25A6 ZNF451 PPIB RBM39 UNC45A WDR3 AMPD2 GSTZ1 RAB35 MRPS27 PIP5K1A RRP1B ARF3 CTNNA1 SHMT2 TRIM33 ANKRD11 TPD52L2 PYGL PGK1 FUBP1 HAUS6 HMGB1 NAGK NUFIP2 DUT ARL8A ATP5MF-PTCD1 FSTL1 PTPN11 DHX38 ZNF207 MCCC2 NXF1 SPTAN1 EFHD2 SNRPE TP53 COPZ1 COLGALT1 ZNF638 TUBB6 VAPB PHF21A SLC25A3 NDUFA6 SEC63 AQR XRCC5 TSN GOLGB1 MYH10 ADAR CAD HDGF COX6C YTHDF2 LMNA EXOC4 CKB LSS NCOR1 PFAS PSMC6 ZFR CDV3 BLVRB PSMD2 ATP2A2 DDX27 NDUFAF4 EIF2B2 CPVL MED15 HNRNPA0 DNTTIP2 CAND1 PARP1 CORO1C PIAS2 ST13 EBP SEC24C HSPBP1 RPS26 TYMS MARCHF5 IKBIP XIRP2 SAE1 CLIC1 SEC23B EML4 PRPF38A ANK3 RPS15 CHERP RPS24 DERL1 TOE1 TBL3 BSG TMEM205 TAF4 RPN2 ACACB HNRNPR AFG3L2 RPL34 SFXN1 STX12 SMARCA5 CABIN1 SEC24A IQGAP1 BOP1 AGAP3 ATP5F1B POGZ CDK5 NELFE STIM1 PTBP1 EPHX1 CYP51A1 MYBBP1A BLM NSDHL ACOT1 SETD1A TSLIG3A TBCD SCYL1 UFC1 GOT2 WDR12 KIF11 RTN4 POLD1 RPL7L1 ANLN PTPN1 SRP54 FTSJ3 MTA1 MBOAT7 MDH1 SUN1 EFTUD2 ACTR3 PSMB2 TMEM97 INTS12 RBM27 PSMA6 RRBP1 EXOSC10 KIF1A ALDH2 VPS53 ATXN2 EHD4 NAA15 NOL11 ARHGEF2 GIGYF2 PSMG1 RFC5 DRG1 TOMM70 FBL OCIAD1 APRT TUBGCP2 PRKACA NDUFS3 NUCLEOLIN LDHB RPS6KB1 CD2AP RAB5C JADE3 RABGGTA CFAP91 POLR1A WAC PTPN23 THOC2 RPF2 COX15 HLA-A LETM1 FXR1 DDX56 RTCA RBBP7 ATP6V0A1 COASY DRG2 JUN SELENOO CDK13 NOP2 EXOSC3 CRKL TAF6L ATP5F1A SMC3 DCAKD NIP7 ZNF148 MYT1L DHX16 WAPL NSUN2 GPATCH1 IRAK1 WDR36 FAF2 RAB1A VIM INTS1 CCT8 MRE11 RAB34 DIS3 HNRNPH1 RSRC2 NOLC1 EIF3C SLC16A1 CROCC DHX37 AGO2 GEMIN4 ANXA5 YWHAE TRMT10C H4C1 ESYT1 ARCN1 SF3B3 TOP2A UBFD1 GPI PGM1 ARFGEF2 SPAG9 GPD1L PPIL1 KIF2C SNX5 LRSAM1 IDE PSAP NIPSNAP2 RRAGA CPSF1 DSTN HNRNPL RPS6 ELP1 NELFA TRIP12 KRI1 DCUN1D5 PSMB5 HNRNPAB GPALPP1 EIF3E RPL13A CYFIP1 TOX4 MCM6 MACROH2A1 CDC5L RPL36 SLC1A5 TMTC3 OXSR1 NOC3L MAP4 PGAM1 PI4KA AFDN HSPD1 SMG9 NR3C1 CDC37 CHD1 G6PD SPRYD4 WIPI2 ATP5MJ SNAP23 ORC2 GLMN TOMM34 GSK3A DSG2 NOB1 ZNF512B PITPNA RHOG S100A11 TXN HADH SART1 RPA1 CLASP1 SDAD1 FANCI PDIA6 ZNF622 SCAF4 PGM2 IDH3B SERPINB6 WDR5 SOD2 YWHAH ATP6V1H RPL35 SEC13 GLB1 CCNT1 LARS2 POLRMT MAT2A MTOR ALDH3A2 WDR62 RDH14 PLEKHG5 MCMBP PCID2 RPL10A BPTF CMSS1 RBM15 AAK1 STK26 PYGB VAT1 SF3A1 HIRA MYCBP2 SFPQ NVL CCT5 CUL2 SQSTM1 TMEM165 CDK2 ZMYM3 FAU TRRAP THRAP3 UBLCP1 EMC7 TWF2 DDX39A ATP5MF XAB2 TLK1 COPA ILKAP SMARCA4 RREB1 ERH PPP2R2A KNOP1 OSBPL9 CTBP2 NSUN4 DDX47 USP7 FUS

Column: mmc11.xlsx-SAINT_NT_ASF1B_vs_HEK293-PreyGene; mmc11.xlsx-SAINT_NT_Analysis_ASF1B_vs_NLS-PreyGene; mmc11.xlsx-SAINT_ASF1B_NT_Results_interact-PreyGene
Genes (2115): RPL35A CDC42 ANP32B MRPS24 SNRPC SLC25A1 ELP3 AAK1 EIF4G3 ASNS PPCS RAB34 BTF3L4 HAT1 NXF1 RBM10 RPL9 TMCO1 ZNF318 ACSL3 TTI1 PSMA4 ERO1B PCBP1 LANCL2 MPC2 SERBP1 ATP6V1C1 UAP1 FHL1 PREB LLGL1 SEC24A AHCY CTTN RPL37A SNRPA YTHDF3 GDI1 LRRC40 SNRPD3 ARID1A RSRC2 SF3B1 RPS16 RTN4 FAM162A SERPINB6 ATR UGDH GMDS TARDBP RPL32 SAFB CYB5R1 RPL3 PRPF6 ACTR10 EHD4 CTNNA1 PDXDC1 CYP51A1 GSPT1 IK HACD3 DNAJB1 LMNA CACYBP EIF2B5 NASP SLC38A2 MBOAT7 RTCB KMT2A AQR CASP8 RPL10A PRRC2C GK RPL7A ARL6IP4 RBBP6 DDX56 MYH10 LAMP1 RPN1 SMARCA5 SF3A2 NLE1 TBC1D24 UBA3 NONO AP2S1 PITPNB PLD3 OGFOD1 HSPA8 U2SURP HELZ DSG1 MAP1B SNX27 ORC3 CSTF2 MRPS30 DDX10 TARS1 SUB1 HACL1 FUBP3 RPS14 DNPEP CSNK1A1 DCTN1 USP14 POLR3C YTHDC2 FMR1 CHAMP1 PAFAH1B3 NUP205 PPIA RUVBL1 RARS1 BRD4 COPS7A SETD1A MAT2A NUP210 TRAP1 ESYT1 MICU2 XPO7 CAB39 RBBP4 NIPSNAP2 DDX54 RAB2A SF3B3 CDK9 FARSA SLU7 TBC1D10B RACK1 UBA2 DDB1 INTS12 VAT1 RPAP3 AACS ELOB KPNA2 RECQL SPTLC1 YTHDC1 CDC37 SNW1 LRPPRC VCP SAMHD1 SETX DSP ZPR1 MDN1 ARHGAP1 NIP7 POGZ HNRNPH1 RABGGTB VAPA MACROH2A2 MAVS UIMC1 HNRNPL SRP54 PGRMC2 MAPRE1 OXSR1 CWF19L2 FTO RECQL4 TFIP11 SPR CHTF18 MRPL39 GNAI3 CHAF1B CCNT1 XRN1 RAC1 CIT YWHAB MTHFD1L CAND1 CYFIP2 HADHB EDC4 RPL13 GEMIN2 HSPH1 MAP4K4 TUBGCP3 SEC13 MGA DICER1 KPNA1 GOLGB1 ENO1 SSR4 TPD52L2 COPS2 VPS35 SPEN DDX1 ADSL KIFBP TM9SF2 VAMP7 PELP1 GOLGA7 KHDRBS1 API5 RRBP1 HSPD1 LANCL1 ARIH1 FOXK2 GTF3C2 L3MBTL3 CHMP5 SEC23B RAB18 PRR14L IRAK1 HSP90AA1 TIPRL PRPF8 CUL5 AUP1 DYNLL1 NAT10 VRK1 SEC61B LAS1L PDLIM1 MOB1A PLCG1 ARNT RNPS1 SF3B2 VIRMA RPS19 KRR1 CLTC PSMD7 HPRT1 COPZ1 PSMB4 XIRP2 CYB5B GNPNAT1 PHKA1 CKAP5 PLEKHG5 HIRA ITPR3 YBX1 ARPC3 PDK1 NCAPD3 ANK3 SYMPK CARS2 HSP90AB1 HSD17B4 BCLAF1 RUVBL2 MRPL48 TMEM126A EPHX1 NANS PHGDH LMAN1 MAP2K1 NOP58 DDX24 KPNA6 SUPV3L1 HNRNPR UBAP2L SYNCRIP PAIP1 GHITM ACAD9 PRPF4 SMC2 CGN NDUFV1 GSTT2B PPP1R10 GPD2 QTRT2 SLC25A4 USP47 STOML2 RIOK1 PGAM1 MMUT RFC5 MCM3AP HSPA1A KMT2C USP10 UROD KAT7 GABPA KPNA3 RANBP9 ATIC LPCAT1 EEF2 THEM6 MCMBP RPL27 POLD1 ALDH7A1 SACM1L RPS10 ARFGAP1 PSMB5 PSME1 TMX1 REEP4 ARF6 NDUFA6 ZNF512B SNRPE HEATR3 EXOC5 BMS1 GLUD1 STX7 PSMA6 ARPC1B PRDX4 TRMT10C CUL4A VAPB UBR4 HLA-A PRPSAP2 CLK3 CCAR1 ACSL1 DSTN SPATA31A1 RICTOR PPIF RALY WDR43 FLNB CALM2 GPD1L NCOR1 CPNE1 MYO6 RPL36 CLIC4 MCM6 PPP6C JADE3 FN3KRP UBE2M ATP5F1B LPCAT3 LYPLA2 POLR1A ATP6V0A1 SMS THRAP3 DDX42 EIF2B1 RPA1 FLNC RRAGA GATAD2B SMARCAD1 PALLD HARS1 RPL6 ZNF451 OXA1L FUBP1 TGM1 EEF1G NPM3 AP2M1 CDK5RAP1 GTF2F1 VARS1 SNX4 COPB1 TMEM109 SAFB2 HTT TCP1 ZFR EIF3E FBLL1 IGF2BP1 TOP3A CHID1 EIF4H AASDHPPT ADD3 PMS1 PARVA OTULIN PITPNA NPEPPS PPP2CA RAN TXNRD1 PC SNRNP200 ATP1A1 SLC25A3 CHAF1A EIF4G2 NR2C1 WASHC5 RPS23 TOE1 MYBBP1A SAR1B DCXR MAP4 HTATSF1 PRIM2 MT-CO2 ACOT8 PDCD5 WARS1 POLR2B VPS53 CTNNBL1 APOBEC3C EXOC3 PSMC5 DYNC1LI1 SKP2 DHX32 EXOSC3 POLR3A HARS2 CPSF6 EMC7 EIF2B2 CTPS1 CBR1 ARL2 HSPA9 PCCA EMSY MRPL16 GFPT1 PTPN1 SMC1A SHMT2 SEC24C ATP5MF EFHD2 YWHAG H1-2 WAPL PPP1CA ATP6V0D1 GDI2 WDR12 ARMC1 DIAPH1 CCT6A GOSR1 CWF19L1 CLINT1 PLS3 DDX39B ACAT2 CAD CSNK2A2 RBM25 TALDO1 APEH ORC2 SUN2 WEE1 NKRF BCOR NDUFA9 PTGES2 RIC8A DRG2 ADAMTSL2 SSB VPS26A NTMT1 EIF4A2 BRIX1 ILF3 CHD8 RAB21 PPP2R5C NOP56 SUN1 KIF3A RFC4 BCS1L DHRS7 NUCKS1 CRKL CCDC134 STIM1 HEATR5B NUDC ARGLU1 ALG5 SDAD1 RPA2 SMU1 RPS26 SCAF4 KCTD12 ZMYM3 TMED10 PRP4K NBN DHX36 USP48 FANCD2 CPVL CAMSAP1 GCDH OSBPL9 SART3 ARL8A CABIN1 FLNA NT5DC1 NPM1 URB2 WDR5 ACTR1A COPB2 TWF1 THOC1 CHD4 ALDH3A2 MAZ S100A11 ARID1B FDFT1 EIF2S2 DHX38 VDAC3 GCLC ERH PPA1 EBNA1BP2 VAMP3 ACTR1B MCM2 CAPZA2 SUCLA2 ANXA1 NCAPD2 KIF2C SAR1A CCNB1 PDIA4 AP1B1 PRPF38A SLC3A2 MACF1 KIF5B TPX2 ABCE1 THOC2 DHX40 RELA UBE2O SLC25A5 CDC27 MTFP1 PPIB DDX18 ELP1 LIMD1 PDCD4 TBL2 POLDIP3 LARP7 KIF11 HCFC1 FSTL1 SPART NDUFB6 EIF3D RPL34 IGBP1 EMD MTX2 HADHA RHEB DNM1L ACAT1 ETF1 DVL2 GLO1 DNAJC10 NSDHL CEBPZ ATRX COMT OSBPL8 RPL21 EEF1D NAA50 DCDC1 TASOR2 PRPF3 SLK AP1M1 HNRNPD AKR1B1 SMG9 EIF3G ARL1 DNAJC19 ACTN4 DCUN1D4 ZCCHC3 PSMA7 COPS3 MRPL21 OGDH CUL3 POLRMT TP53BP1 PHIP PES1 RPS3A SRM UBE2S ALDOA LDHA NLRP1 UFL1 CNN2 RPL27A WDR70 SLFN11 RBM14 RPS9 DDX39A NELFCD COA3 TOX4 KIF20B CMAS SRRT ARF5 MSH2 LDHB FUS GTPBP4 POLR2A SNX1 EMC3 RFC1 MDH1 CAP1 RAI1 TAF9B SKA3 MCM3 KDM1A CBX1 PABPC1 YWHAE SLC25A6 ACAA2 CDKAL1 CKMT1A TXNL1 TOR1AIP1 SDE2 PGM1 LMF2 PSMC6 WDR82 ARAF ARF4 SCYL2 ACOT7 ALDH18A1 CUL4B FKBP5 DHX33 PRKACA STT3B PLRG1 ANAPC7 SGPL1 PPP1CB RREB1 SDHA NUP153 HK2 IDE NAE1 TRAPPC3 NSUN5 PREX1 RSRC1 DPY19L1 COIL NOMO2 PIAS2 LCLAT1 VPS25 DDX23 EIF4A3 RNMT NUP88 PA2G4 SALL2 COPG2 RPF2 CNDP2 FLOT1 TMLHE RALA LCOR COL6A3 UBFD1 COX15 CLN6 RPS15A BUB3 TST ESD TCF20 KRI1 NAA15 PRDX3 SPCS3 GGCT RHOA AKR1A1 LMNB1 RPL19 PGK1 NOLC1 OAT GPATCH4 RAB35 PSMB1 ANKHD1 CMYA5 CSK CCDC127 ZC3H11A FLII ANXA6 YME1L1 AP3D1 IDH3B NSF JAGN1 FECH ARFGAP3 EP400 TKT STUB1 POLA1 OSGEP MAD2L1 STK26 MASTL EIF3B CDK2 BRCA1 RO60 G3BP1 RAB6A BRIP1 GPALPP1 ZMYM4 RPL23 UTP20 ARAP1 RPL23A RPL11 PPP2R1A CBX3 CD2BP2 EEF1A1 POLD3 RAB3GAP1 PHB1 FKBP8 XPO5 PHF21A VPS16 MMS22L TUBB OCIAD2 PCMT1 NELFE GBF1 OBI1 RPSA AHCTF1 ATP5F1C SLC4A7 CENPV VKORC1L1 PPP5C IBTK PSME2 AGAP3 PKN2 PSMD2 RPL14 PAICS SMC3 LEMD2 RBM27 SMPD4 GALE SRRM1 ADD2 ATP5MK PIGS ABCB7 DARS2 KAT6A GNA13 CISD2 CLIC1 UTP15 PDE12 INTS11 DDX3X PRCP TCOF1 BLVRA PARN ADSS2 DDX52 DCPH1 TOMM34 STMN1 STRBP WDR62 TSFM RFC2 UTP4 GTF2A1 ERLIN1 PPWD1 RHOG KTN1 YEATS2 PDCD6IP RAB5C SQOR CDK5 VTA1 ZW10 FANCI LARS2 APRT GSTM3 PRRC2A PRKAG1 USP36 NOC3L CANX PRAF2 AAAS DDX47 NDUFA10 ZNF384 HSPBP1 DPYSL3 MARCHF5 PSMD12 TYMS TPI1 SCO1 RMDN3 INTS1 ECH1 WDR36 PFKL SORD STK38 CDCA2 NUP85 NDUFS2 VPS36 AGPS PFAS DUT PDIA6 MTOR ARPC1A TOP1 CFAP91 ANXA2 PTRH2 TXN DAP3 AP1G1 ARHGEF16 RPS6KA1 PRKAR2A MCM7 EIF4E2 AGPAT5 TK1 PIN4 TMEM209 ACLY MPP1 PAFAH1B1 KNOP1 PEF1 BTAF1 IQGAP1 TJP1 TRPS1 MTMR6 CPSF4 ACTR3 SCP2 MACROH2A1 ILF2 RPL7L1 ARCN1 DDRGK1 EXOSC10 AHCYL1 FAM3C ZNF622 USP39 GATAD2A PUM3 SKIC3 MIA2 SARM1 UTP6 MYCBP2 HIRIP3 ARL6IP5 PPAT PKM UFC1 BCAP31 GNL1 DCUN1D5 ALDOC MYO1C DNAJC11 PRKCA SELENOO STT3A MTDH MED15 BZW2 HSD17B12 SQSTM1 RPL4 CPSF7 YARS2 RRM1 HNRNPAB CDIPT TNXB ME1 PSAP ABCF2 AHNAK PRDX6 ISOC1 LIPA DHCR24 ZMYM2 CIP2A ILK WDR46 LYZ ZNF605 SLC4A1AP LIG3 WDR18 TM9SF4 DNAAF5 CYB5R3 PCYOX1 RBM28 COPA ATG2B CAT MSN NCLN DPYSL5 APMAP BYSL KIF23 PEBP1 NSUN2 TBC1D15 BZW1 PSMC1 RBM22 RPS18 HNRNPM DIS3 CMTR1 ME2 AFDN ZNF148 IDH1 TAF9 SARS2 AGFG1 AP3B1 IDH2 XPOT RPS24 SUGP1 COX4I1 RPS28 EIF3M TNFRSF10B TRRAP PAK2 CRNKL1 SLC25A12 UQCRC2 ATAD3B GAPVD1 MTHFD1 CROCC UBTF YWHAZ SEC31A IDI1 FDPS RPS5 ZC3HAV1 CSTF2T CKB AGPAT1 BRI3BP IPO9 MSH3 TBC1D4 NRDC EIF3A PDS5B UQCC1 GART TRIM27 ST13 GSTK1 CDC73 NFRKB CAPNS1 AP3S1 NSFL1C COPS4 PDCD11 TOMM20 RMDN1 PSMD11 SAP30BP MAGED2 SATB1 PAPOLA DSG2 ATAD1 EEF1A2 PFKM COX6B1 TBK1 NCOR2 RAB3GAP2 TSN MYT1L RBM15 PYGL IRS4 RPRD2 CDK13 SRCAP NSMCE1 ZNF687 UBN2 PTPN23 GPHRB CHMP4B AP3M1 ATP5MJ UBE2N STXBP3 GRAMD1A PUF60 ATP6V1A GMPPB CASK DDOST VDAC2 UBN1 SFN PDCD6 WAC RNF169 FAF2 PPAN TRIM25 CNOT9 GRIN3A TRIP12 MED27 MATR3 KDM6A UGP2 PUS3 PSMA1 BRCA2 GOLT1B PI4KA HSDL2 PTBP1 FTSJ3 NDUFA13 MYO1B PUS1 PRPS2 DHX37 ASS1 EIF3L LIG1 CUTC GNA11 EIF3H CDC5L TFRC SLC1A5 TRMT1 SRPRA CDK1 LRIF1 OCRL KIAA1671 PLEKHA6 METTL3 LRSAM1 RAD50 RPL17 MCTS1 SRPK1 CYCS GAPDH TMEM97 UBE2K LRBA LAMA1 METTL1 NGDN NELFA RDX GSK3A RPS29 ATP2A2 CA2 MPDU1 RPS25 ANKRD11 BBX LIN54 WDFY1 CCT2 SIN3A ATP1B1 ACTR2 STRAP RSL1D1 SRRM2 XPO1 USP9X RPL26 NUP188 ACIN1 DDX55 HNRNPK SFXN4 CCT8 EIF3C TUBB6 GSTZ1 DEK GIGYF2 CLASP1 PHF3 ISYNA1 KYAT3 ZNF644 SCFD1 RPLP0 ETFB JPT1 GYS1 IPO7 GPKOW CCAR2 PSMB3 RAB24 RSF1 MORC3 WDR11 ADNP CCNK PGAM5 EXOSC9 MAPK1 G6PD ESS2 BCAT2 ERGIC1 TRMT1L H1-4 BROX RABL6 RANBP2 TPR PUS7 TBCE RAB1B TMEM165 SMCHD1 GEMIN5 XRCC6 ABCD3 OTUB1 DHX30 NT5DC2 DDT MTX1 GTF3C5 PREP HAUS6 TEX10 CNN3 IWS1 H2AZ2 TBCD ARHGDIA RRP1 PSIP1 IFIT5 ATP5PB SPTBN1 ATXN10 EIF5 STX12 UBLCP1 STIP1 SLC25A11 SEH1L PDE3A GBE1 FAM120A TMT1A RRP12 HNRNPU NOP2 NIFK HNRNPA3 UNC45A NR3C1 MTA1 PDIA3 CCDC47 EXOC4 PAK4 SLC25A13 LUC7L3 NUP50 EPB41L2 MRPS11 PSMA2 GPATCH1 PSAT1 MAPK9 RPL38 PDCD10 PSMD6 PSMB2 IKBIP WIZ NOB1 HK1 RIF1 PSMD3 SSR1 DNTTIP2 NUCLEOLIN TARS2 CTPS2 NIPBL ATP5MG IARS1 HELLS SMARCA4 AARS1 SDHB SF1 NUDT19 ALMS1 NDUFS7 MTCH1 SPTBN5 CUL1 RAD18 EIF5B SYNGAP1 WDR75 DPYSL2 ALDH5A1 OCIAD1 ECD GPI ZNF207 NOL6 YES1 HDHD5 MTA2 LMAN2 STAU2 CDC23 FAU EZR RTF1 ANXA5 GAA CUL2 PSMG1 HMGB2 PGD LEMD3 POLR3B TMEM43 BTF3 RPS13 YWHAH APOO RNPEP MYLK SAE1 PRPF31 PTBP3 NUDT21 RPL30 USP5 ABCC5 ARRB2 EBP IPO5 ARL8B IPO4 S100A8 DVL1 UBAP2 WDR1 BARD1 ASPH SUGT1 COX6C SET TNPO1 TCERG1 PRC1 NMT1 COPS5 CHD6 PHAX CCT7 DDX50 PDHA1 UQCRQ RNF113A ZBTB33 MRPS9 H4C1 TIMM44 AGO2 NDC1 HECTD1 GCLM RBSN RPL29 GIT1 ARHGEF2 HSPA4L VCPIP1 IGF2BP3 AGL NUP155 VAMP8 SNRPA1 DNAJC17 GTF3C1 APOBEC4 RPL13A PIP5K1A JUP YTHDF1 CAMK2D TLK1 LRWD1 CISD1 DNM2 PRCC ADD1 SMAD2 RAB13 CAPN1 PHF2 PPP2R2A CBX5 PGM2 KPRP BOP1 NT5C2 OLA1 GSTO1 NSUN4 TMEM214 SENP3 NME3 TMX3 PRKDC PABPC4 LSS BAZ1A TUBGCP2 EXOC7 NARS1 FXR1 GET4 MLEC TAF2 NAGK TAF15 HSPA5 SEC23A ACACB MCM5 SLC16A1 DCUN1D1 ANO6 CORO1C PPM1G ALDH1A2 MYH9 TOMM22 UBA6 GOT1 DHX16 TRIP11 DPP3 PDAP1 ANO5 MYH7B GRHPR ACADVL DDX41 LSM4 HNRNPH3 PFN1 SF3A1 NACA FOXK1 EIF2S3 SLTM APEX1 SRSF11 CDK12 TRIM28 DDX17 KNL1 RCC1 ANLN SNX2 NAXE TOMM70 DYNC1H1 CYFIP1 CNOT1 SEC24B BAZ1B CBLL1 AP2A1 NNT RPS21 YTHDF2 ADK COPS6 SCYL1 MCCC1 SULT1A1 MRPL19 GTF3C3 DCAKD EMG1 GPN1 RRM2 SMAP1 MYH14 JUN NAA35 PRKAA1 HNRNPA0 SNF8 TMX2 PSMB6 TIMM23 HM13 WARS2 CSTF3 EIF4A1 JMJD1C NSD2 RPP30 SBNO1 CDK11B MDC1 TBL3 CPSF3 SNX5 HMGCS1 AKAP1 RNGTT FEN1 ETFA ERLIN2 PLAA ACOT9 FXR2 DDHD1 SRP14 RPS20 WDR33 UBE3A EIF3J HDLBP HNRNPA2B1 TTLL12 ATP6V1H NELFB SEC63 TRAPPC5 CMBL NCBP1 PCNA RPS27 CCT5 PSMG2 PRPF38B RPS12 PRMT1 SPAG9 EFTUD2 TRIP13 RBM12 INPPL1 SYTL2 MOV10 UBA1 NOL10 HMGB1 HNRNPA1 KPNB1 TMED9 XRN2 HSD17B10 TOP2B BID DKC1 STAU1 TMTC3 MYBL2 NAP1L1 FBXO22 PLIN3 ADH5 MRTO4 LTA4H STAT5B SPCS2 ZNF106 RPS6 YARS1 POLDIP2 P4HB ALDH9A1 ALG10 GEMIN4 PPP2R5D BLMH ARMC8 MRE11 NUP160 SMC4 TAF6L SUPT20H CCT4 PRIM1 TTF2 SKIC2 CNP AMPD2 CLUH HDGF RPS4X THUMPD1 TBCB PSMD4 SRP68 BCCIP RBM39 PRDX1 MSH6 SLC35B2 THADA MKI67 EMC2 RPS2 TRABD RPL18 CDK4 RBM17 GTF3C4 HJURP YKT6 DDX6 PTCD3 DNAJC7 RPL15 TPP2 VPS45 AURKB RDH14 LBR SFPQ PRPF19 AK2 RCL1 RPL18A RBBP7 COQ8A MRPS2 REEP5 SPRYD4 EML4 GALNT2 MGST3 AP2A2 NDUFS3 S100A10 RPN2 ASCC3 TNPO3 RPL35 RRP1B LARS1 TSLIG3A DARS1 DDX27 NIBAN2 CTH DDX20 HADH POFUT1 LRRC59 CHORDC1 SLC7A1 NUFIP2 SEC11A NIPSNAP1 EEF1B2 GNL3 RPL7 DHX9 SRSF3 EIF3K DERL1 PSMA3 SHMT1 SMC6 ARIH2 UTRN COPS7B ALDH2 EPCAM SON MED1 PFKP SPDL1 SRSF10 RPL12 EWSR1 ITCH NCAPG TSR1 IARS2 FIP1L1 SAMM50 RPL5 MRPS27 RAB7A MRPL37 ATXN2 ERO1A CFDP1 TERF2 IGF2BP2 TOP2A BDH2 AIFM1 MCU ATP5PO YIF1B PICALM FBL RACGAP1 SWAP70 RPS7 MAGT1 TMEM14C EIF2A ABCF1 LCP1 TOR1A BLM ATAD3A ERCC5 RPS3 ACSS1 PITRM1 ZC3H14 GTSE1 GLB1 SCCPDH FASTKD4 SAP130 CFAP20 ESYT2 PPIL1 CPNE3 PRRC2B PCID2 HEATR1 RFC3 CSE1L ATP1B3 RANGAP1 ECPAS PSME4 RBM4 COG2 DLAT NVL RTCA CCDC8 NAA25 STAT1 RAB10 CDV3 HINT1 NAMPT MYO1D GET3 ARPC2 CDKN2AIP CPT2 GCFC2 RRAGC GNE SURF4 SNRPB2 MGST1 TUBA1C RAD21 EIF2S1 RPLP1 AAR2 TECR PSME3IP1 PRXL2A RAB8A PWP2 CKAP2 GRK6 NUP98 RER1 CYRIB EMC4 SFXN1 NMD3 SEC22B HNRNPF ELMOD2 BSG CDAN1 DDX21 EED DDX5 PRPSAP1 NCKAP1 GLS NOC4L RPL24 COLGALT1 RNF168 NSA2 EXOC6 MCCC2 RDH11 FKBP4 IMMT PRMT5 TOMM40 TMEM33 PSPC1 TWF2 TLN1 HLCS BRD9 POP1 POLR1B XRCC4 CKAP4 CEP170 KIF1A DHCR7 RPL28 COXFA4 FAM91A1 MIF SNRPD2 HNRNPC TP53 CRYZ ACO2 CIAPIN1 ATP5F1A NUP214 TMPO ZNF638 SLC25A19 GSR SPTBN2 OSBP PDLIM5 SFXN3 ANXA4 ECI1 KHSRP YWHAQ ADPGK DVL3 GTF2F2 NUP93 S100A9 THOC5 WRNIP1 COPG1 SUPT16H NOL9 SSRP1 GLMN HBS1L ARID4A ANXA7 ACBD3 FRY PHACTR4 DPM1 NOC2L VPS50 ADAR XAB2 FARSB RPS11 EIF5A MTREX ERCC2 DLD SNRPB AHSA1 NT5C3A EMC1 DHRS7B GANAB HDAC1 PARP1 ELAVL1 ASF1B VPS52 PNO1 FKBP11 RB1 ATXN2L ABCB10 DRG1 TAMM41 VCL NUP107 KATNAL2 TIMM50 PTDSS1 EPRS1 SNRPD1 RHOT2 GNAS PTPN11 VDAC1 OAS3 AIMP2 SOD2 TTF1 SPAG7 IPO8 HIBCH TUBG1 MCM4 EIF3F FASN PPP1CC SPTAN1 VPS29 MOGS WDR3 PPP4R3A SUPT5H NEK9 COPS8 PTPA RAB5A SEC61A1 SNAP23 PAF1 PSME3 CYC1 SNX9 HUWE1 DIMT1 HACL2 DAD1 ARFGAP2 TAGLN2 CTNND1 PHF14 IST1 THG1L DIDO1 RNASEH2B MLLT6 MFF CHD2 KDM3B PCNP ARF3 PSMD8 PSMC2 ZMPSTE24 DYNC2H1 TMED7 RCC2 BLVRB SVIL SRP72 CTBP2 CHD7 SERPINB1 RPL8 NCKAP5 TAF4 WBP11 TBC1D9B HSPA4 PCIF1 FAM50A TUFM RTN3 CPSF1 H1-10 MEPCE SMARCD1 PNP GFUS LAMTOR1 STAG2 GOT2 ANP32A ERMP1 EIF4G1 UGGT1 PYGB GLRX3 PSMD14 PFKFB2 CNOT3 WIPI2 LSM2 ILKAP CAPZA1 COASY CCDC22 VIM MDH2 MAP7D3 AFG3L2 PRPS1 HDAC2 PLOD3 USP7 NOP14 UTP14A ACOT1 TSNAX ATAD5 LARP1 PRDX2 GYG1 SND1 PHB2 MORC2 GMPS GTPBP1 CMSS1 TMEM205 KRT18 ACACA RPS8 RPS15 RANBP1 DNMT1 PRPF40A DDX51 SRPRB UTP18 EDF1 NDUFAF4 CSDE1 U2AF2 RPS6KB1 ORC4 SART1 DERA GNL2 GNPDA1 EIF2AK2 RAB1A PSMD13 HSP90B1 ARFGEF2 CARM1 EEF1E1 TRIM33 DCD SF3A3 INTS9 PDS5A PTBP2 DHX15 RRP8 LETM1 KARS1 SERPINH1 PGM3 PARK7 SUGP2 NDRG3 BPTF CHERP LIMA1 NOL11 CD2AP RABGGTA XRCC5 CHTOP SCAMP3 RAB5B HSD17B11 CHD1 VPS51 HNRNPUL1 GCN1 CWC27
